Paper: PMC11172732
Gene lists read by software from the paper's tables and supplementary files (Rummagene). Names were converted to human gene symbols, whatever the organism studied; row order is not kept.

Column: jcm-13-03138.nxml-Table_2-Assay
Genes (6): MMP10 RSPO1 FGF19 SFTPD CCL28 PPY
